Paper: PMC11340896
Source: Rummagene, which extracts columns of genes from supplementary tables. Genes are given as human symbols even where the study used another organism, and not in the table's order.

Column: ppat.1012368.s008.xlsx-Sheet1-Genes
Genes (6): BIRC2, DHX9, MX1, NFKB2, TANK, TLR6

Column: ppat.1012368.s008.xlsx-Sheet1-Unnamed_3
Genes (6): BIRC3, GSDME, ISG15, NLRP3, NR1H3, P2RX7

Column: ppat.1012368.s008.xlsx-Sheet1-Unnamed_4
Genes (7): CARD18, FLOT1, GBP5, GSDMA, NLRC4, OAS1, TLR6

Column: ppat.1012368.s008.xlsx-Sheet1-Unnamed_5
Genes (7): CARD6, IFIT3, NLRP1, NLRP9, NOD1, PYDC2, TNIP1

Column: ppat.1012368.s008.xlsx-Sheet1-Unnamed_6
Genes (7): CARD8, DDX3X, HSP90AB1, IFI44, NAIP, TLR6, TRIM16

Column: ppat.1012368.s008.xlsx-Sheet1-Unnamed_7
Genes (7): APIP, CARD9, HMOX1, IFI35, MALT1, NLRC3, TAB1

Column: ppat.1012368.s008.xlsx-Sheet1-Unnamed_8
Genes (7): CASP1, CNPY3, GSDMB, IRF7, LILRA2, MEFV, SIRT2

Column: ppat.1012368.s008.xlsx-Sheet1-Unnamed_9
Genes (7): CASP5, GSDMC, LILRA2, PYCARD, RSAD2, TMEM106A, USP50

Column: ppat.1012368.s008.xlsx-Sheet1-Unnamed_10
Genes (7): CASP8, IFI44L, IRAK3, MEFV, NFKB1, NLRC4, NLRP3

Column: ppat.1012368.s008.xlsx-Sheet1-Unnamed_11
Genes (7): CARD16, CCL11, CD300A, EIF2AK2, GSDMD, IFITM1, PANX1

Column: ppat.1012368.s008.xlsx-Sheet1-Unnamed_12
Genes (7): CCL13, DHX33, GBP5, IFI27, TIRAP, TXN, ZBP1

Column: ppat.1012368.s008.xlsx-Sheet1-Unnamed_13
Genes (7): AIM2, CASP1, CCL2, CCR7, CHUK, IRF9, STMP1

Column: ppat.1012368.s008.xlsx-Sheet1-Unnamed_14
Genes (6): CCL5, FCRL3, OASL, PSTPIP1, SIRPA, TLR4

Column: ppat.1012368.s008.xlsx-Sheet1-Unnamed_15
Genes (6): APP, ATAT1, CCL7, EIF2AK2, PIK3AP1, PYHIN1

Column: ppat.1012368.s008.xlsx-Sheet1-Unnamed_16
Genes (6): CCL8, CPTP, IFIT2, NLRP3, PYDC2, REG3G

Column: ppat.1012368.s008.xlsx-Sheet1-Unnamed_17
Genes (5): AIM2, CD300LF, CHUK, CX3CR1, CXCL10

Column: ppat.1012368.s008.xlsx-Sheet1-Unnamed_18
Genes (5): AGER, CD36, CXCL1, TAP1, TICAM1

Column: ppat.1012368.s008.xlsx-Sheet1-Unnamed_19
Genes (5): ABCA1, CTSB, CXCL2, SP110, SUGT1

Column: ppat.1012368.s008.xlsx-Sheet1-Unnamed_20
Genes (5): BCL2L1, CTSK, CXCL8, DDX60, S1PR3

Column: ppat.1012368.s008.xlsx-Sheet1-Unnamed_21
Genes (5): BCL2, CTSL, EGR1, ERBIN, UBE2L6

Column: ppat.1012368.s008.xlsx-Sheet1-Unnamed_22
Genes (5): CTSS, HSP90AA1, RELA, SERPINB1, USP18

Column: ppat.1012368.s008.xlsx-Sheet1-Unnamed_23
Genes (5): DAB2IP, HSP90AB1, NLRP7, PSMB8, TXNIP

Column: ppat.1012368.s009.docx-0-Gene
Genes (15): AIM2, CASP1, CASP4, CASP5, GAPDH, IFI16, IFI6, IFIT1, IFIT5, IL1B, IRF7, NAIP, NLRC5, OAS1, OAS2
